Gene lists read by software from the paper's tables and supplementary files (Rummagene). Names were converted to human gene symbols, whatever the organism studied; row order is not kept.

Genes (18): ADAMTS13 C3 CFH CFHR1 CFHR3 CFI DGKE F8 FN1 GP1BA GP1BB GP6 GP9 HP ITGA2B ITGB3 SELP VWF
Column: cimb-47-00270.nxml-Table_1-Gene-1

Paper: PMC12025882
